Paper: PMC6389756
Gene lists read by software from the paper's tables and supplementary files (Rummagene). Names were converted to human gene symbols, whatever the organism studied; row order is not kept.

Column: ACN3-6-295.nxml--Symbol
Caption: Functional enrichment analysis of each cluster was performed using the clusterProfiler library17 within R [https://stat.ethz.ch/pipermail/r-help/**2**]  Differentially expressed genes highlighted in cluster analysisHigh citation count degsPOLGKCNJ10PSEN1BRD2MEF2CCDK5Highly connected, low citation countCNTNAP4SLC24A2BTBD9KLHL24KIF19L RRCC1
Genes (11): BRD2 BTBD9 CDK5 CNTNAP4 KCNJ10 KIF19 KLHL24 MEF2C POLG PSEN1 SLC24A2

Column: ACN3-6-295-s001.xlsx-spiking_tissue_DE_genes_2017_tx-ensg
Caption: effect was consistent between contrasts. An annotated summary of DE transcripts is listed in **Table S1**  Table S1. Differentially expressed transcripts in spiking versus nonspiking tissue  Click here for additional data file
Genes (585): AASS ABCA2 ABHD17B ABHD6 ACSL1 ADARB2 ADCY4 ADGRB2 ADIPOR2 ADRM1 AGO2 AHNAK2 AJM1 ALDH3A2 AMD1 AMER2 AMY2B ANGPT1 ANK3 ANKAR ANKIB1 ANKMY2 ANKRD11 ANKRD40 ANLN APBB2 APLP1 APOD APPBP2 ARAP2 ARHGAP11A ARHGAP21 ARHGAP22 ARHGAP42 ARID2 ARL8A ARMC1 ARMCX2 ARPP19 ASPA ATAT1 ATP11A ATP2C1 ATP6V1D ATP8A1 ATR ATXN1 BACE1 BAIAP2 BAZ1B BAZ2B BBIP1 BCAS3 BDH2 BICRAL BIRC6 BNIP3L BRCA1 BRD2 BRD7 BRSK2 BTBD3 BTBD9 C10orf90 C19orf25 C1QBP C21orf91 C4orf36 C5orf15 C6orf89 CA2 CACNA2D2 CADM4 CALD1 CAMK2G CAMKK1 CAPN3 CAPN9 CARD14 CCDC141 CCNL1 CCP110 CCSAP CD151 CD9 CDC26 CDH12 CDK14 CDK5 CDKN1B CEP97 CFAP74 CFAP91 CFL2 CFLAR CHD3 CIZ1 CLASP2 CLCA4 CLDN11 CLDND1 CLK1 CLPX CLUH CMTM5 CNTNAP4 COG2 COL11A2 COL4A5 COL9A2 CPNE1 CRYAB CSRP1 CSTF2T CUL5 CYP1B1 CYTH1 DAAM2 DAZAP2 DBT DCTN2 DCUN1D1 DENND2A DENND3 DERA DHCR7 DHFR2 DHX15 DIMT1 DIP2B DIPK1A DIXDC1 DLGAP2 DLGAP4 DNAAF10 DNAAF11 DNAH17 DNAJB2 DOCK4 DPF1 DPH1 DPYSL2 DTNA DUSP8 DYNC1LI2 DZIP1 EDIL3 EFHD1 EGLN1 EGLN3 EIF3C EIF3F EIF3J EIF3M ELAPOR2 EMC10 EMC2 EMC8 ENDOD1 ENPP2 ENPP4 EPB41L2 EPB41L3 ERBB3 ERC2 ERGIC2 ERMN EVI2A EXPH5 F5 FAM107B FAM13C FAM177A1 FAM184A FAR1 FARP1 FAT1 FAU FAXDC2 FBXO7 FCRL6 FDFT1 FEZ1 FGF1 FGFR2 FIP1L1 FKBP5 FLNB FOXRED2 FRMPD2 FRS3 FRYL FSAF1 GAB1 GALNT10 GAREM1 GAS7 GATB GCA GDE1 GFRA1 GLG1 GLIPR1L2 GNE GON4L GPIHBP1 GPR37 GPRC5B GRHPR GRIP2 GSK3A GTF2IRD2B GUCD1 H3-3B HINT3 HMBOX1 HNRNPU HPS5 HSPA2 IFIT2 INIP INPP1 INTS8 IP6K3 IPO5 ISCA2 ITCH ITGA2 JAG2 KAT2B KAZN KBTBD2 KCNAB2 KCNH2 KCNJ10 KCNK5 KCNMB4 KCNS2 KCTD1 KCTD18 KDSR KIDINS220 KIF19 KIF2A KLF13 KLHL24 KLHL28 KLHL32 KLK6 KNOP1 LAMA3 LAMP2 LANCL1 LAYN LDLRAD4 LMF1 LPP LRIG3 LRP2 LRP6 LRRC1 LRRC37A2 LRRC46 LRRC8D LRRCC1 LRRFIP1 LTN1 MAL MAN2A1 MAN2A2 MAP4K2 MAP4K5 MAPK8 MAPRE2 MAST1 MAT2A MBOAT2 MBP MDN1 MED23 MEF2C MEGF8 METTL3 MGAT5 MGAT5B MID1 MID1IP1 MIGA1 MINDY1 MLXIPL MOB3B MON1B MPDZ MRO MROH1 MRPS18B MSRA MTMR10 MTUS1 MXI1 MYL6B MYO10 MYO1C MYO9B N4BP2L2 NARF NASP NBR1 NCAM1 NCAM2 NDRG1 NDRG2 NEO1 NF1 NFKB1 NHSL3 NIPA1 NKAIN2 NME3 NPIPA9 NRCAM NRP1 NRXN1 NSD1 NSD2 NT5DC1 NTM NTRK3 NUP107 NUP133 OLFML1 OPALIN PABPC5 PACC1 PAQR4 PARP1 PBRM1 PCBP2 PCDH9 PCF11 PCM1 PCOLCE2 PDCL PDE4B PDE8A PEX12 PEX5L PGAP4 PHLDA3 PHLPP2 PHYH PHYHIPL PIK3C3 PIK3R1 PIKFYVE PIP4K2A PKMYT1 PKNOX2 PLA2G12A PLAAT3 PLCL1 PLEKHB1 PLEKHH3 PLLP PLP1 PLPP2 PNMA2 PNN PNPLA7 POC5 POLA1 POLG POLR2E POMGNT1 POMT1 POP4 POU2F1 PPFIA2 PPFIA4 PRICKLE2 PRIMA1 PRKAR1A PRMT2 PRPF38A PRPF38B PRR5-ARHGAP8 PRR5L PSD3 PSEN1 PTCD3 PTGDS PTGR2 PTK2 PTMA PTPN11 PTPRD PTPRF PTPRS PTPRT PWWP2A PXK QKI RAB21 RAB30 RABEP1 RABGGTB RAD21 RALGAPA1 RAPGEF5 RASA1 RBL2 RBMXL1 RBP7 RBPJ RCBTB1 RFC1 RFTN2 RGCC RHOU RIMOC1 RNF141 RNF220 RNF31 RO60 RPGR RPS8 RRM2B RTKN RUSC1 RWDD1 SAAL1 SANBR SAR1B SCAP SCD SDE2 SEC62 SECISBP2L SELENOK SELENOP SEMA4A SENP6 SEPTIN8 SERPINB8 SETD1B SFXN5 SGK1 SGMS1 SGSM1 SGSM2 SH3BP2 SH3BP4 SIN3A SLAIN1 SLC12A2 SLC14A1 SLC16A9 SLC20A2 SLC22A17 SLC24A2 SLC25A46 SLC26A9 SLC43A1 SLC44A1 SLC48A1 SLC4A4 SLC7A2 SLC7A4 SLCO1A2 SLIT2 SLTM SMARCA2 SMARCA5 SMARCC2 SMC3 SMU1 SNX1 SORBS2 SORT1 SPAG9 SPAST SPATA13 SPECC1L SPOCK3 SPOP SPOPL SPP1 SPTBN4 SPTLC2 SRSF5 ST18 STAMBP STARD10 STRN STX5 STX7 STXBP3 SUGT1 SUN1 SUN2 SYT7 SYT9 SYTL2 TACC2 TASOR TCEANC2 TCF12 TCP11L2 TF THAP5 TIAL1 TIMM44 TJP1 TLCD5 TMBIM4 TMEM131L TMEM144 TMEM145 TMEM87A TMPRSS5 TNC TNRC18 TNXB TPM1 TPPP3 TPR TRAF7 TRAPPC10 TRAPPC6B TRAPPC8 TRIM17 TRIM2 TRPV3 TTLL5 TUBA1A U2SURP UBA6 UBE2D3 UBL3 UBXN4 UFL1 UROD USP34 UTY VDAC2 VEGFB VIRMA VPS37A VPS53 VPS54 VRK2 VSTM4 WDFY3 WDR44 WNT2 XPC XPO1 YTHDC1 ZBTB20 ZBTB37 ZDHHC20 ZFP91 ZHX2 ZMAT1 ZNF18 ZNF24 ZNF253 ZNF280D ZNF281 ZNF33A ZNF404 ZNF438 ZNF469 ZNF501 ZNF512B ZNF555 ZNF596 ZNF608 ZNF652 ZNF654 ZNG1A ZNHIT6 ZSWIM6 ZSWIM8 ZYX

Column: ACN3-6-295-s001.xlsx-spiking_tissue_DE_genes_2017_tx-symbol
Genes (589): AASS ABCA2 ABHD17B ABHD6 ACSL1 ADARB2 ADCY4 ADGRB2 ADIPOR2 ADRM1 AGO2 AHNAK2 AJM1 ALDH3A2 AMD1 AMER2 AMY2B ANGPT1 ANK3 ANKAR ANKIB1 ANKMY2 ANKRD11 ANKRD40 ANLN APBB2 APLP1 APOD APPBP2 ARAP2 ARHGAP11A ARHGAP21 ARHGAP22 ARHGAP42 ARID2 ARL8A ARMC1 ARMCX2 ARPP19 ASPA ATAT1 ATP11A ATP2C1 ATP6V1D ATP8A1 ATR ATXN1 BACE1 BAIAP2 BAZ1B BAZ2B BBIP1 BCAS3 BDH2 BICRAL BIRC6 BNIP3L BRCA1 BRD2 BRD7 BRSK2 BTBD3 BTBD9 C10orf90 C19orf25 C1QBP C21orf91 C4orf36 C5orf15 C6orf89 CA2 CACNA2D2 CADM4 CALD1 CAMK2G CAMKK1 CAPN3 CAPN9 CARD14 CCDC141 CCNL1 CCP110 CCSAP CD151 CD9 CDC26 CDH12 CDK14 CDK5 CDKN1B CEP97 CFAP74 CFAP91 CFL2 CFLAR CHD3 CIZ1 CLASP2 CLCA4 CLDN11 CLDND1 CLK1 CLPX CLUH CMTM5 CNTNAP4 COG2 COL11A2 COL4A5 COL9A2 CPNE1 CRYAB CSRP1 CSTF2T CUL5 CYP1B1 CYTH1 DAAM2 DAZAP2 DBT DCTN2 DCUN1D1 DENND2A DENND3 DERA DHCR7 DHFR2 DHX15 DIMT1 DIP2B DIPK1A DIXDC1 DLGAP2 DLGAP4 DNAAF10 DNAAF11 DNAH17 DNAJB2 DOCK4 DPF1 DPH1 DPYSL2 DTNA DUSP8 DYNC1LI2 DZIP1 EDIL3 EFHD1 EGLN1 EGLN3 EIF3C EIF3F EIF3J EIF3M ELAPOR2 EMC10 EMC2 EMC8 ENDOD1 ENPP2 ENPP4 EPB41L2 EPB41L3 ERBB3 ERC2 ERGIC2 ERMN EVI2A EXPH5 F5 FAM107B FAM13C FAM177A1 FAM184A FAR1 FARP1 FAT1 FAU FAXDC2 FBXO7 FCRL6 FDFT1 FEZ1 FGF1 FGFR2 FIP1L1 FKBP5 FLNB FOXRED2 FRMPD2 FRS3 FRYL FSAF1 GAB1 GALNT10 GAREM1 GAS7 GATB GCA GDE1 GFRA1 GLG1 GLIPR1L2 GNE GON4L GPIHBP1 GPR37 GPRC5B GRHPR GRIP2 GSK3A GTF2IRD2B GUCD1 H3-3B HGH1 HINT3 HMBOX1 HNRNPU HPS5 HSPA2 IFIT2 INIP INPP1 INTS8 IP6K3 IPO5 ISCA2 ITCH ITGA2 JAG2 KAT2B KAZN KBTBD2 KCNAB2 KCNH2 KCNJ10 KCNK5 KCNMB4 KCNS2 KCTD1 KCTD18 KDSR KIDINS220 KIF19 KIF2A KLF13 KLHL24 KLHL28 KLHL32 KLK6 KNOP1 LAMA3 LAMP2 LANCL1 LAYN LDLRAD4 LMF1 LPP LRIG3 LRP2 LRP6 LRRC1 LRRC37A2 LRRC46 LRRC8D LRRCC1 LRRFIP1 LTN1 MAL MAN2A1 MAN2A2 MAP4K2 MAP4K5 MAPK8 MAPRE2 MAST1 MAT2A MBOAT2 MBP MDN1 MED23 MEF2C MEGF8 METTL3 MGAT5 MGAT5B MID1 MID1IP1 MIGA1 MINDY1 MLXIPL MOB3B MON1B MPDZ MRO MROH1 MRPS18B MSRA MTMR10 MTUS1 MXI1 MYL6B MYO10 MYO1C MYO9B N4BP2L2 NARF NASP NBPF14 NBR1 NCAM1 NCAM2 NDRG1 NDRG2 NEO1 NF1 NFKB1 NHSL3 NIPA1 NKAIN2 NME3 NRCAM NRP1 NRXN1 NSD1 NSD2 NT5DC1 NTM NTRK3 NUP107 NUP133 OLFML1 OPALIN PABPC5 PACC1 PAK6 PAQR4 PARP1 PBRM1 PCBP2 PCDH9 PCF11 PCM1 PCOLCE2 PDCL PDE4B PDE8A PEX12 PEX5L PGAP4 PHLDA3 PHLPP2 PHYH PHYHIPL PIK3C3 PIK3R1 PIKFYVE PIP4K2A PKMYT1 PKNOX2 PLA2G12A PLAAT3 PLCL1 PLEKHB1 PLEKHH3 PLLP PLP1 PLPP2 PNMA2 PNN PNPLA7 POC5 POLA1 POLG POLR2E POMGNT1 POMT1 POP4 POU2F1 PPFIA2 PPFIA4 PRICKLE2 PRICKLE4 PRIMA1 PRKAR1A PRMT2 PRPF38A PRPF38B PRR5-ARHGAP8 PRR5L PSD3 PSEN1 PTCD3 PTGDS PTGR2 PTK2 PTMA PTPN11 PTPRD PTPRF PTPRS PTPRT PWWP2A PXK QKI RAB21 RAB30 RABEP1 RABGGTB RAD21 RALGAPA1 RAPGEF5 RASA1 RBL2 RBMXL1 RBP7 RBPJ RCBTB1 RFC1 RFTN2 RGCC RHOU RIMOC1 RNF141 RNF220 RNF31 RO60 RPGR RPS8 RRM2B RTKN RUSC1 RWDD1 SAAL1 SANBR SAR1B SCAP SCD SDE2 SEC62 SECISBP2L SELENOK SELENOP SEMA4A SENP6 SEPTIN8 SERPINB8 SETD1B SFXN5 SGK1 SGMS1 SGSM1 SGSM2 SH3BP2 SH3BP4 SIN3A SLAIN1 SLC12A2 SLC14A1 SLC16A9 SLC20A2 SLC22A17 SLC24A2 SLC25A46 SLC26A9 SLC43A1 SLC44A1 SLC48A1 SLC4A4 SLC7A2 SLC7A4 SLCO1A2 SLIT2 SLTM SMARCA2 SMARCA5 SMARCC2 SMC3 SMU1 SNX1 SOD2 SORBS2 SORT1 SPAG9 SPAST SPATA13 SPECC1L SPOCK3 SPOP SPOPL SPP1 SPTBN4 SPTLC2 SRSF5 ST18 STAMBP STARD10 STRN STX5 STX7 STXBP3 SUGT1 SUN1 SUN2 SYT7 SYT9 SYTL2 TACC2 TASOR TCEANC2 TCF12 TCP11L2 TF THAP5 TIAL1 TIMM44 TJP1 TLCD5 TMBIM4 TMEM131L TMEM144 TMEM145 TMEM87A TMPRSS5 TNC TNRC18 TNXB TPM1 TPPP3 TPR TRAF7 TRAPPC10 TRAPPC6B TRAPPC8 TRIM17 TRIM2 TRPV3 TTLL5 TUBA1A U2SURP UBA6 UBE2D3 UBL3 UBXN4 UFL1 UROD USP34 UTY VDAC2 VEGFB VIRMA VPS37A VPS53 VPS54 VRK2 VSTM4 WDFY3 WDR44 WNT2 XPC XPO1 YTHDC1 ZBTB20 ZBTB37 ZDHHC20 ZFP91 ZHX2 ZMAT1 ZNF18 ZNF24 ZNF253 ZNF280D ZNF281 ZNF33A ZNF404 ZNF438 ZNF469 ZNF501 ZNF512B ZNF555 ZNF596 ZNF608 ZNF652 ZNF654 ZNG1A ZNHIT6 ZSWIM6 ZSWIM8 ZYX
